Paper: PMC2922471
Gene lists read by software from the paper's tables and supplementary files (Rummagene). Names were converted to human gene symbols, whatever the organism studied; row order is not kept.

Column: v1.xml-Table_4-Entrez
Genes (15): ITGB1 ACTN1 ITGB3 ARPC1B BCAR1 PXN MAPK1 ACTB MYH10 PAK2 TMSB4X ITGB4 VCL WASL MAPK3

Column: v1.xml-Table_5-Entrez
Genes (24): PKN2 EPHA5 TIE1 TYK2 BMX EPHA2 PKN1 PRP4K GTF2F1 MAPK7 MAP3K11 MAP4K4 TNK2 MARK3 AAK1 JAK2 MINK1 CDK2 PEAK1 DYRK1A PAK2 MAPK3 GSK3B MAPK1
